Paper: PMC7616090
Source: Rummagene, which extracts columns of genes from supplementary tables. Genes are given as human symbols even where the study used another organism, and not in the table's order.

Column: EMS196587-supplement-Table_S4.xlsx-md4-Gene_name
Genes (545): AASDHPPT ABCB4 ABCB5 ABCB6 ABCE1 ABCF1 ABCG2 ADA ADA2 ADSL ADSS2 AGXT AHCY AHSA1 AIFM1 AIP AK1 AKTIP ALDOB ALG13 ALYREF AMT ANAPC10 ANAPC11 APEH APP AQP2 ARF1 ARFGAP1 ATG5 ATG7 ATP23 ATP5IF1 ATPAF2 ATRX ATXN3 AURKA AURKB AURKC BCKDHA BCKDHB BNIP1 BOP1 BRI3 BTF3 BUD13 CCDC124 CCL4 CCT2 CCT3 CCT5 CCT6A CCT7 CCT8 CDC20 CDC40 CDC6 CENPA CEP120 CEP76 CETN1 CETN2 CETN3 CFAP251 CFAP52 CHAF1A CHAF1B CHD1 CHMP2A CIAO1 CIAPIN1 CLC CLK1 CLP1 CMC1 CNOT1 CNOT2 CNOT4 CNOT9 COA5 COASY COG2 COG3 COG6 COQ2 COQ3 COQ5 COX10 COX15 COX19 COX6B1 CPO CS CTDSP1 CTPS1 CTU1 CUL1 CWC15 CWC22 CYP24A1 CYP26A1 DAB2 DAD1 DBR1 DCP2 DCX DDI1 DDX1 DDX19B DDX23 DDX27 DDX31 DDX39B DDX41 DDX42 DDX51 DDX52 DDX55 DDX60 DGAT1 DHODH DHX15 DHX36 DHX8 DHX9 DIABLO DLC1 DNA2 DNAAF10 DNAJC19 DNMT1 DNTTIP2 DOHH DPAGT1 DPH2 DPH3 DPH5 DPH7 DPM1 DPYSL4 DUSP1 DUSP12 EDF1 EEFSEC EGLN2 EIF3A EIF3B EIF3C EIF3D EIF3E EIF3F EIF3G EIF3H EIF3K EIF3L EIF3M EIF4G1 ELP3 EMC1 EMC2 EMC3 EMC4 EMC7 ERAL1 ERCC1 ERCC2 ERCC3 ERCC4 ERH EXOSC1 EXOSC10 EXOSC3 EXOSC4 EXOSC9 FEN1 FIS1 FLVCR2 GAK GAPDH GAR1 GARS1 GATB GBP2 GCG GCH1 GCN1 GFM2 GK GLO1 GLRX GLS GLUD1 GMPS GP2 GPAA1 GRN GTPBP4 H2BC21 HACD1 HAS1 HAT1 HINT1 HM13 HMGB4 HPRT1 HPSE2 HSP90B1 HSPA1A HSPD1 IMP4 INTU ISY1 ISYNA1 KAT2A KDELR1 KDM1B KIF11 KMT5A KRI1 KRR1 LCMT2 LGMN LRR1 LSG1 LSM1 LSM2 LSM3 LSM4 LSM5 LSM6 LSM7 MAF1 MAPK1 MAS1 MBOAT2 MBTPS2 MCM2 MCM3 MCM4 MCM5 MCM6 MCM7 MCM8 MDH2 MDM2 MED11 MED18 MED21 MED31 MED4 MED6 MED7 METAP2 MMGT1 MOCS3 MORN1 MPC2 MPHOSPH10 MPST MRE11 MSH6 MUC5B MYCBP MYL12B MZT1 NAB2 NAPRT NCAPD3 NCAPG2 NCAPH NCR1 NDC80 NEDD8 NEK1 NEK3 NFS1 NMD3 NMT1 NOP2 NOP56 NPLOC4 NSF NTF4 NTHL1 NUBP1 NUDC NUF2 NUTF2 OAT ORC1 ORC2 ORC5 OSGEP OXA1L PAIP1 PANK1 PARN PCK2 PDCD11 PDX1 PEBP1 PES1 PEX19 PGM1 PGM2 PGP PHB1 PHB2 PIGA PIGH PIGO PIGQ PIK3R4 PIKFYVE PLAA PLP2 PLRG1 PLVAP PNP POLR2A POLR2B POLR2I POLR2J POLR2K POLR2L POLR3B POMP POP1 POP4 POR PPA1 PPCS PPP3R1 PREB PRKG1 PRL PRMT1 PRMT5 PRPF18 PRPF19 PRPF38A PRPF4 PRPF8 PSMC2 PSMC5 PSMD14 PSMD3 PTBP1 PTGES3 PTH2 PWP1 RACK1 RAD50 RAD51 RANBP1 RBM22 RBM25 RBM34 RBX1 RER1 RFC1 RFC2 RFC3 RFC4 RFC5 RIOK1 RIOK2 ROM1 RPA3 RPF1 RPL17 RPL21 RPL22 RPL27 RPL29 RPL3 RPL31 RPL32 RPL34 RPL35 RPL36A RPL37 RPL38 RPL4 RPL6 RPLP1 RPN1 RPN2 RPS10 RPS11 RPS15 RPS19 RPS2 RPS21 RPS24 RPS26 RPS3A RPS4X RPS6 RRM1 RRP36 RRP8 RRP9 RRS1 RSPH9 RTCB RTN1 SAMM50 SAP18 SASS6 SCD SCFD1 SCO1 SDHA SDHB SDHC SDHD SEC13 SEC24A SEC24B SEC61A1 SEC61B SENP1 SENP2 SEPSECS SEPTIN3 SETD7 SF1 SF3A1 SF3A2 SF3A3 SF3B1 SF3B6 SHPRH SKA2 SKP1 SLC31A2 SLC35A2 SLU7 SMC3 SMC4 SMC6 SNAPC3 SNRPC SNRPD2 SNRPF SNU13 SOFU1 SPC25 SPPL3 SRCAP SRP19 SRP68 SRP72 SRPK1 SRSF12 SSB STAT2 STK3 STK4 STX16 STX6 SUB1 SUPT4H1 SUPT5H SUPT6H SUPV3L1 SYVN1 TAF10 TAF7 TARS1 TBL3 TCF25 TCP1 TEP1 TERT TGFBRAP1 TGS1 THOC2 TIMM17A TIMM23 TIMM44 TIMM9 TKT TMEM147 TMEM171 TNNI3 TOMM7 TOP2A TOP3A TPRKB TPT1 TRA2B TRAF3IP2 TRAPPC2 TRAPPC4 TRAPPC8 TRMT1 TRMT61A TSN TSR1 TYW1 U2AF2 UBA1 UBA2 UBC UBE2M UBE2N UBE4B UCHL3 UFD1 UMPS UNG UPF3B UQCRB USE1 USP13 USP14 USP39 UTP11 VPS11 VPS18 VPS26A VPS35 VPS45 VPS4A VPS51 VWA1 WBP1 WBP11 WDR26 WDR36 WDR46 WNK3 WNT2 WRAP53 WRN XAB2 XRN1 YRDC ZDHHC7 ZDHHC9 ZNF2 ZNF335 ZRANB2

Column: EMS196587-supplement-Table_S4.xlsx-gd1-Gene_name
Genes (523): AASDHPPT ABCB6 ABCB7 ABCE1 ABCF1 ABCG2 ADA ADA2 AGXT AHCY AHSA1 AIFM1 AIP AK2 AKTIP ALAD ALDOB ALG13 ALYREF AMT ANAPC10 ANAPC11 AP1M1 AP5S1 APP AQP2 AQR ARF1 ARFGAP1 ARFGAP2 ARV1 ATG12 ATG3 ATG5 ATP23 ATPAF1 ATPAF2 AURKA AURKB BCKDHA BCKDHB BDP1 BNIP1 BRI3 BRIP1 BTF3 BUD13 CARM1 CCDC124 CCL4 CCT2 CCT3 CCT5 CCT6A CCT7 CCT8 CDC20 CDC6 CDIPT CENPA CEP120 CEP76 CETN1 CFAP251 CFAP52 CHAF1A CHAF1B CHD1 CIAPIN1 CLC CLK1 CLK3 CLP1 CMC1 CNOT2 CNOT4 CNOT9 COASY COG2 COG3 COG6 COQ2 COQ3 COQ5 COX10 COX14 COX15 COX17 COX19 CPO CRIPT CS CSE1L CTPS1 CTU1 CUL1 CYP24A1 CYP26A1 DAB2 DAD1 DBR1 DCP2 DCX DDI1 DDX1 DDX19B DDX23 DDX31 DDX39B DDX5 DDX52 DDX55 DDX60 DGAT1 DHODH DHX15 DHX8 DHX9 DIABLO DIS3 DLC1 DMC1 DNA2 DNM2 DNMT1 DNTTIP2 DPAGT1 DPH5 DPH6 DPM1 DPYSL3 DPYSL4 DUSP12 EBNA1BP2 EDF1 EEFSEC EFTUD2 EGLN2 EIF3A EIF3B EIF3C EIF3D EIF3F EIF3H EIF3K EIF3L EIF3M EIF4G1 EIF5 EIF5A ELP3 EMC1 EMC2 EMC4 EMC6 EMC7 ERCC2 ERCC3 ERCC4 ERH EXOSC10 EXOSC3 EXOSC4 FBN1 FCF1 FEN1 FIS1 GAPDH GAR1 GARS1 GATB GBP2 GCG GCH1 GFM2 GK GLO1 GLRX GLS GLUD1 GMPS GPAA1 GRN GRWD1 GTF2H4 GTPBP4 H2BC21 HDAC1 HM13 HMBS HMGB1 HMGB3 HMGB4 HPSE2 HSP90B1 HSPA1A HSPD1 HSPE1 IMP4 INTU ISY1 ISYNA1 KAT2A KDELR1 KDM1B KMT5A KRR1 LCMT2 LSG1 LSM2 LSM4 LSM5 LSM6 LSM8 MAK16 MAPK1 MAS1 MBOAT2 MCM2 MCM3 MCM4 MCM5 MCM6 MCM7 MCM8 MED11 MED17 MED18 MED20 MED6 METAP2 MIF MOCS3 MORN1 MPC1 MPC2 MPHOSPH10 MPST MRE11 MSH6 MUC5B MYCBP MYL12B NAPRT NCAPD3 NCAPG2 NCBP2 NCR1 NDC80 NEDD8 NEK1 NEK2 NEK3 NEK4 NFS1 NFU1 NMD3 NMT1 NOP2 NOP56 NOP58 NPLOC4 NSF NTF4 NTHL1 NUBP1 NUDC NUF2 OAT OLA1 ORC1 ORC2 ORC5 OSBPL2 OSGEP PABPC1 PABPC3 PABPN1 PAIP1 PANK2 PARK7 PARN PCK2 PDCD11 PDX1 PEBP1 PEPC PES1 PET117 PGM1 PGM2 PHB1 PIGO PIK3R4 PIKFYVE PLAA PLP2 PLRG1 PMS1 PNO1 PNP POLR1C POLR2A POLR2B POLR2G POLR2H POLR2I POLR2K POLR2L POLR3B POP4 POR PPA1 PPCS PPEF1 PPIL2 PPP3R1 PPP4C PREB PRKG1 PRL PRMT1 PRPF18 PRPF38A PRPF6 PSMC2 PSMC5 PSMD3 PSTK PTGES3 PTPA PWP1 RAB2A RAB6A RACK1 RAD51 RANBP1 RBM25 RBM34 RBX1 RFC1 RFC2 RFC3 RFC4 RFC5 RING1 RIOK2 ROM1 RPA1 RPA3 RPF1 RPL21 RPL22 RPL23 RPL27 RPL29 RPL3 RPL31 RPL32 RPL34 RPL35 RPL36 RPL36A RPL37 RPL4 RPL6 RPLP1 RPN1 RPN2 RPS11 RPS15 RPS18 RPS19 RPS21 RPS24 RPS26 RPS27 RPS3A RPS4X RPS9 RRM1 RRP36 RRS1 RSPH9 SACM1L SAMM50 SAP18 SART1 SASS6 SCFD1 SCO1 SDHA SDHB SDHC SDHD SEC61B SECISBP2 SENP1 SEPSECS SEPTIN3 SF3A1 SF3A2 SF3A3 SF3B1 SF3B2 SF3B4 SHOC2 SHPRH SKP1 SLBP SLC31A2 SLU7 SMARCA1 SMC1A SMC2 SMC3 SMC4 SNAPC3 SNRNP200 SNRNP27 SNRNP40 SNRPA SNRPD3 SNRPE SNRPF SNRPG SNU13 SOD2 SOFU1 SPC25 SPPL3 SRCAP SRP54 SRP72 SRP9 SRPK1 SRSF12 SRSF4 STK3 STK4 STX6 SUB1 SUPT4H1 SUPT6H SUPV3L1 SYVN1 TAF10 TAF7 TARS1 TBL3 TCF25 TCP1 TEP1 TERF1 TERT TGFBR2 TGFBRAP1 TGS1 THOC2 TIMM10 TIMM23 TIMM44 TIMM50 TKT TMA7 TMEM171 TMEM43 TNNI3 TOP2A TP53RK TRAF3IP2 TRAPPC1 TRAPPC2 TRAPPC3 TRAPPC8 TRMT1 TRMT112 TRMT61A TSN TYW1 UBA1 UBC UBE2N UBE4B UBP1 UCHL3 UFD1 UMPS UNG UPF1 UPF2 UQCR10 UQCRB UQCRH UQCRQ USE1 USP13 USP14 USP39 UTP11 UTP15 UTP4 VIT VPS18 VPS35 VPS45 WBP1 WBP11 WDR26 WDR36 WNK3 WNT2 WRAP53 WRAP73 WRN WTAP YIF1A YRDC ZDHHC5 ZDHHC6 ZDHHC9 ZNF335 ZRANB2

Column: EMS196587-supplement-Table_S4.xlsx-fd4-Gene_name
Genes (295): ABCB4 ABCB5 ABCG2 ADA2 AGBL2 AGXT AHCY AHSA1 AIFM1 AK1 ALDOB ALG14 ANXA2 AP5S1 APEH APP AQP2 ARFGAP2 ARV1 ATG3 ATPAF1 ATRX AURKC BCKDHA BNIP1 BOP1 CARM1 CCDC124 CCT3 CCT4 CCT5 CDC50A CDC5L CELF1 CENPA CETN1 CETN2 CHAF1B CHMP2A CIAO1 CIAO3 CLK1 CLK3 CNOT4 CNOT9 COA5 COG2 COG3 COG4 COQ2 COQ4 COX10 COX15 COX19 COX5B COX6B1 CPO CRIPT CS CTPS1 CTU1 CYP26A1 DAB2 DDX19B DDX27 DDX39B DDX41 DDX42 DDX52 DDX60 DHX15 DHX36 DHX8 DHX9 DMC1 DNAJC19 DNLZ DNM2 DPAGT1 DPH3 DPH5 DPH7 DPYSL4 DUSP12 EIF3C EIF3D EIF3E EIF3F EIF3G EIF3M EIF4G1 ELP1 EMC6 ERCC3 EYA1 FCF1 FEN1 FH GAPDH GARS1 GBP2 GCG GLS GMPS GP2 GRN H2BC21 HINT1 HM13 HMGB1 HSP90B1 HSPE1 INTU ISCA1 ISYNA1 KDELR1 KDM1B KMT5A LSM2 LSM7 MAS1 MBD5 MBOAT2 MCM2 MCM4 MCM5 MED20 MED7 METAP2 MORN1 MPHOSPH10 MSH6 MUC5B MYL12B NAB2 NCR1 NDC80 NEDD8 NEK1 NEK3 NEK4 NFS1 NIP7 NMD3 NOP56 NTHL1 NUDC NUTF2 OAT OLA1 OXA1L PABPC1 PAIP1 PARK7 PARPBP PCK2 PEBP1 PES1 PGM1 PGM2 PIGA PIGO PLVAP PMS1 PNP POLR2A POLR2H POLR2I POMP POP4 PPAT PPCS PPOX PPP4C PREB PROK2 PRPF18 PRPF3 PRPF6 PSMC2 PTGES3 PTH2 RAB18 RAB2A RAD51 RANBP1 RBM34 RBM8A RER1 RFC2 RFC4 ROM1 RPA1 RPF1 RPL21 RPL22 RPL23 RPL3 RPL32 RPL34 RPL36A RPL37 RPL4 RPN2 RPS15 RPS18 RPS19 RPS2 RPS20 RPS24 RPS3A RPS4X RPS6 RRP8 RTCB SACM1L SART1 SCFD1 SDHB SEC24B SEC63 SEPTIN3 SETD7 SF1 SF3A2 SF3B1 SF3B2 SF3B3 SGMS2 SKP1 SLC31A2 SLC35A2 SLC39A1 SLU7 SMARCA1 SMC3 SMC5 SNRNP200 SNRPG SOD2 SPC25 SRP14 SRPRB SRSF4 SUPT4H1 SUPT6H SYVN1 TAF7 TARS1 TCF25 TERF1 TGFBR2 TGS1 THOC2 TIMM13 TIMM50 TMEM171 TOMM40 TRA2B TRAF3IP2 TRAPPC2L TRMT1 TRMT112 TSN TSR3 U2AF1 U2AF2 UBA1 UBA2 UBE2I UBE2N UBE4B UBP1 UNG UQCRH UROD USP14 USP39 UTP25 VPS18 VPS26A VPS35 VPS4A VPS51 VWA1 WDR26 WDR55 WRN XAB2 XRN1 YRDC ZDHHC2 ZDHHC3 ZDHHC5 ZDHHC6
